Paper: PMC9886283 (part 169 of 238)
Gene lists read by software from the paper's tables and supplementary files (Rummagene). Names were converted to human gene symbols, whatever the organism studied; row order is not kept.

Column: Table1.XLSX-target_module_dn_symbol-Unnamed_126
Caption: Click here for additional data file
Genes (2461): A4GALT AAAS AAK1 AAMP AATF ABCA1 ABCA3 ABCB1 ABCC4 ABCD3 ABCE1 ABCF1 ABCF2 ABCF3 ABHD3 ACACA ACAN ACAP1 ACAT1 ACAT2 ACD ACE2 ACHE ACKR1 ACO1 ACOT11 ACP1 ACSF2 ACSL3 ACSM5 ACSS3 ACTL6A ACTN3 ACTR2 ACTR6 ACVR1 ACYP1 ADAM30 ADAM8 ADAMDEC1 ADAMTS6 ADAMTS9 ADAMTSL2 ADARB2 ADCY2 ADD2 ADGRA3 ADGRE5 ADGRL1 ADGRL4 ADH1C ADH5 ADI1 ADO ADPRM AFG3L2 AGA AGER AGFG1 AGFG2 AGPAT1 AGPAT5 AGRN AGT AGTPBP1 AHCY AHCYL1 AHNAK2 AIDA AIMP2 AJAP1 AK1 AK2 AK4 AKAP6 AKAP7 AKAP8 AKIRIN1 AKR1B1 AKR1C3 AKR7A2 AKT1 ALCAM ALDH1B1 ALDH3A1 ALDH4A1 ALDH6A1 ALDH9A1 ALDOA ALKBH4 AMD1 AMIGO2 AMMECR1 AMPD1 AMPH AMT AMZ2 ANAPC15 ANAPC5 ANGPTL7 ANK1 ANK2 ANKLE2 ANKRD36 ANO2 ANP32A ANP32B ANTKMT ANXA5 ANXA7 AP2A2 AP3B2 AP3S1 AP4M1 APEX1 API5 APOBEC2 APOBEC3C APOBR APOL6 APP APPBP2 ARAF AREL1 ARF1 ARF5 ARFGAP1 ARFGAP2 ARFIP2 ARHGAP1 ARHGAP10 ARHGAP19 ARHGAP24 ARHGAP32 ARHGEF10L ARHGEF11 ARHGEF15 ARHGEF28 ARHGEF40 ARID1A ARID4B ARK2N ARL2BP ARL8B ARMC6 ARMC9 ARNT ARNT2 ARPC1A ARPC1B ARPC4 ARPP19 ARRB1 ARSA ASB9 ASF1B ASH2L ASNSD1 ASS1 ASTN1 ASXL1 ATAD3A ATF1 ATF5 ATG13 ATG4B ATG7 ATP10A ATP11B ATP13A1 ATP1A1 ATP1A3 ATP1B1 ATP2B4 ATP2C1 ATP5F1C ATP5IF1 ATP5MC1 ATP5MC3 ATP5MF ATP5MG ATP6AP1 ATP6V0B ATP6V0E2 ATP6V1B2 ATP6V1D ATP6V1F ATP6V1G1 ATP8A2 ATXN2L ATXN7 AURKA AURKB AVPR1A AZGP1 B2M B4GALT3 B4GAT1 BAG2 BAG6 BAIAP3 BANF1 BANP BASP1 BBC3 BCKDK BCL2 BCL2L11 BCL2L14 BCL2L2 BCL7A BCL7C BCL9 BCLAF1 BCOR BCR BDH1 BEGAIN BEND5 BEX3 BFAR BHLHE41 BID BIN1 BIRC5 BLCAP BLK BLMH BLNK BLTP2 BLVRA BMERB1 BMS1 BNIP3 BNIP3L BOP1 BORCS6 BPTF BRCA1 BRD7 BRD9 BRINP1 BRINP3 BRMS1 BRPF1 BRSK2 BTAF1 BTBD1 BTD BTF3 BTN3A2 BUB1 BUB1B BUB3 BUD23 BUD31 C19orf53 C1QBP C1orf159 C1orf54 C2orf68 C4BPB C6 CA12 CA14 CA2 CACNA1C CACNA1D CACNA1H CACNA2D1 CACNB3 CACNB4 CACNG2 CAD CALCOCO1 CALCOCO2 CALCRL CALML4 CALU CAMK1 CAMK2B CAMK2N1 CANT1 CANX CAP1 CAPN11 CAPN2 CAPNS1 CAPZA1 CARD9 CASK CASKIN2 CASP5 CASP7 CASP8 CASS4 CAST CAT CAV1 CBR3 CBX1 CBX3 CCDC121 CCDC177 CCDC22 CCDC47 CCDC68 CCDC69 CCDC9 CCDC91 CCK CCL11 CCL16 CCL8 CCNB1IP1 CCNB2 CCND3 CCNF CCNG2 CCNL1 CCP110 CCR1 CCR4 CCT2 CCT3 CCT4 CCT7 CD160 CD19 CD1E CD226 CD27 CD28 CD300A CD302 CD320 CD40 CD44 CD58 CD63 CD68 CD7 CD74 CD81 CD9 CD93 CDC123 CDC14B CDC20 CDC25A CDC25B CDC37 CDC42 CDC42EP1 CDC42EP2 CDC42EP4 CDC45 CDC6 CDC7 CDCA3 CDCA4 CDCA8 CDCP1 CDH13 CDH15 CDH2 CDHR1 CDIPT CDK1 CDK16 CDK3 CDK4 CDK5R1 CDK5R2 CDK5RAP2 CDK5RAP3 CDK7 CDKN1A CDKN2A CDKN3 CDT1 CEBPB CEBPD CELF3 CEMIP2 CENPA CENPB CENPF CENPI CENPM CENPN CENPU CEP112 CEP55 CERS6 CETN2 CETN3 CETP CFAP46 CFAP74 CFB CGREF1 CHAC1 CHAF1B CHD1 CHD5 CHD8 CHERP CHIC2 CHKB CHM CHMP1A CHMP1B CHMP4A CHMP5 CHORDC1 CHPT1 CHST12 CHTOP CIAO3 CIAPIN1 CIDEC CIRSR CISD1 CITED1 CIZ1 CKAP4 CKAP5 CKB CKS1B CKS2 CLCF1 CLCN6 CLDN7 CLEC10A CLIC1 CLIC4 CLIP2 CLIP3 CLN6 CLPB CLSTN1 CLSTN2 CLTB CLTC CLUH CMA1 CMC2 CMPK1 CMTM6 CNDP2 CNN2 CNOT1 CNOT7 CNOT9 CNP CNPY2 CNPY3 CNTRL COA1 COASY COG2 COG4 COG7 COL1A2 COL4A3 COL4A4 COL4A5 COL5A1 COL6A3 COL8A2 COMMD4 COPB2 COPS4 COPZ1 COTL1 COX5A COX6A1 COX7A2L COX7C COX8A COXFA4L2 CPE CPEB1 CPNE1 CPNE6 CPOX CPT2 CRABP1 CREB1 CREB3 CREB3L2 CREBL2 CREG1 CRELD1 CREM CRISPLD2 CRTAP CRYL1 CRYZL1 CS CSDC2 CSDE1 CSE1L CSF3R CSNK1A1 CSNK1G1 CSNK1G2 CSRP1 CSTB CSTPP1 CTBP2 CTC1 CTCF CTDSP1 CTNNAL1 CTNNBIP1 CTNND1 CTSD CTSE CUL5 CUX2 CWC25 CWF19L1 CXCL10 CXCL8 CXCR3 CXCR4 CXCR6 CXXC1 CYB561D2 CYBC1 CYCS CYP27A1 CYP2D6 CYTH4 DAAM1 DAAM2 DAG1 DAGLA DBF4 DBF4B DBI DBT DCLK2 DCPH1 DCTD DCTN1 DCTN3 DCTN5 DDIT4 DDO DDX1 DDX11 DDX25 DDX39A DDX3X DDX46 DDX47 DDX50 DDX60 DEAF1 DECR1 DENND2A DENND2B DENR DESI1 DET1 DGAT1 DGKD DGKI DGUOK DHCR24 DHDDS DHFR DHODH DHRS1 DHTKD1 DHX15 DHX40 DHX57 DHX58 DHX9 DIAPH1 DIP2C DIPK1A DIRAS3 DKC1 DKK1 DLD DLG3 DLGAP5 DMTF1 DNAAF2 DNAAF5 DNAJA1 DNAJB5 DNAJC16 DNAJC17 DNAJC22 DNAJC28 DNM1L DNMT3A DNMT3B DNTTIP2 DOCK3 DOCK4 DONSON DOP1B DPH2 DPH5 DRG2 DSE DSN1 DTYMK DUS2 DUS4L DUSP1 DUSP4 DYM DYNC1H1 DYNC2H1 DYNC2I1 DYNLL1 DYNLRB1 DYNLT3 DZANK1 DZIP3 E2F8 E4F1 EBLN2 EBNA1BP2 EBP ECE1 ECHS1 EDA EDC3 EDN3 EDRF1 EEF1B2 EEF1D EEIG1 EFCAB14 EFEMP2 EFR3A EFR3B EHD1 EHD2 EHD3 EHHADH EHMT1 EIF1 EIF2AK1 EIF2B4 EIF2S2 EIF3B EIF3E EIF3I EIF3J EIF3K EIF4ENIF1 EIF5A2 ELF3 ELK3 ELMO1 ELOB ELOVL1 ELOVL5 ELOVL6 ELP1 ELP5 EMC2 EMC9 EMID1 EML2 ENDOG ENDOU ENGASE ENO1 ENOPH1 ENTPD1 EPB41L2 EPRS1 EPS15L1 ERAP1 ERBB2 ERCC2 ERCC8 ERF ERLIN1 ERLIN2 ERN1 ESPL1 ESR2 ETFB ETS1 ETS2 ETV5 EVI5 EXOC3 EXOC7 EXOG EXOSC4 EXOSC8 EXT1 EXT2 EXTL2 EYA1 EYA3 EZH2 F12 F2RL1 FABP4 FABP5 FADD FADS1 FAH FAM110B FAM111A FAM162A FAM168A FAM20B FAM216A FAM32A FAM53B FAM53C FANCG FASTKD1 FASTKD2 FAU FBRS FBXL2 FBXO21 FBXO28 FBXO3 FBXO34 FBXO40 FBXO41 FBXO42 FBXO5 FBXO7 FCER1G FCGR2B FCGR2C FDFT1 FDXR FEN1 FFAR3 FGD2 FGF14 FGF9 FH FHL3 FKBP11 FKBP15 FKBP2 FKBP3 FKBP4 FKBP8 FKRP FLAD1 FLCN FLNB FLRT3 FMO3 FN1 FN3KRP FNBP1 FOCAD FOLR3 FOSL1 FOXD2 FOXF2 FOXJ3 FOXO3 FOXO4 FOXP3 FPR1 FRG1 FRMPD4 FRS3 FSTL1 FSTL3 FTH1 FTL FUT1 FUT3 FUT8 FXYD3 FYCO1 FZD1 G3BP1 GAA GAB2 GABPB1 GABRA4 GABRA5 GAGE1 GAL GAL3ST4 GALC GALE GALNT1 GALNT14 GANAB GAPVD1 GATD3 GBF1 GCA GCAT GCC2 GCDH GCH1 GDAP1L1 GDAP2 GDF15 GDI2 GDPD3 GEMIN6 GET1 GFUS GGCX GGH GGNBP2 GGPS1 GID8 GIN1 GIPC1 GJA1 GJB1 GJB3 GJC1 GJC2 GLG1 GLI3 GLO1 GLRX GLRX3 GLS GLT8D2 GLTP GMDS GMFB GMFG GMPPA GNAI2 GNAS GNB5 GNG12 GNG5 GNL3 GNRH1 GOLGA2 GOLGA3 GP5 GPALPP1 GPATCH8 GPI GPN3 GPNMB GPR135 GPR137 GPR63 GPR87 GPRIN2 GPX1 GPX4 GRAMD4 GRB14 GREB1L GRHPR GRIA4 GRIN1 GRSF1 GRWD1 GSDME GSTK1 GSTZ1 GTF2A2 GTF2E2 GTF3C5 GTPBP2 GTPBP3 GTPBP8 GTSE1 GYS1 H1-0 H2AZ1 H2BC12 H2BC21 HACD3 HADH HADHA HAND2 HARS1 HAT1 HDAC2 HDAC3 HDAC9 HDDC2 HEATR3 HEATR6 HEMK1 HERC1 HERC4 HEXA HGH1 HIC2 HIF3A HIGD1A HIGD2A HIP1 HIPK3 HLA-DRB1 HLTF HMCES HMG20A HMG20B HMGB1 HMGCR HMGN4 HMMR HMOX1 HMOX2 HNRNPA0 HNRNPAB HNRNPD HNRNPH3 HNRNPU HOOK2 HOXA2 HOXA3 HOXB2 HPS1 HPSE HR HRAS HRK HS2ST1 HS6ST1 HSD17B10 HSD17B11 HSD17B14 HSDL2 HSF2 HSF4 HSP90AA1 HSPA8 HSPB1 HSPBP1 HSPD1 HTATIP2 HYI IARS1 IBTK ICA1 ICAM3 ICAM5 ID4 IDH1 IDH2 IDH3A IDH3G IDI1 IDO1 IER3 IFI16 IFIT2 IFITM2 IFNGR1 IFRD2 IFT140 IFT38 IFT56 IFT81 IGF2BP2 IGF2BP3 IGFBP4 IGFBP7 IGSF9B IL1B IL1RAPL1 IL1RN IL2RG IL36RN IL3RA ILK IMPA1 IMPA2 IMPDH2 INA ING2 INKA2 INPP5D INPP5E INPP5F INSIG1 INSL3 INTS5 INTS9 IPPK IQCB1 IQGAP1 IQSEC1 IQSEC2 IRAK1 IRAK3 IRF2BP1 IRF4 IRF6 IRF9 ISCU ISOC2 IST1 ISYNA1 ITFG1 ITGA1 ITGA2 ITGAE ITGAM ITGB1 ITGB1BP1 ITGB1BP2 ITGB3BP ITGB5 ITM2A ITM2B ITM2C ITPK1 ITPR2 ITPR3 IVD IZUMO4 JADE1 JHY JMJD6 JPT1 JTB JUN KANK2 KANK3 KANSL1L KANSL2 KAT6A KATNA1 KCNA1 KCNB1 KCNC1 KCNH2 KCNH6 KCNIP2 KCNJ2 KCNJ3 KCNJ4 KCNJ8 KCNK15 KCNMB2 KCNN2 KCNV1 KCTD12 KCTD15 KCTD5 KDELR1 KDELR2 KDM5C KDM7A KDM8 KDR KHDC4 KHDRBS1 KHDRBS2 KIAA0586 KIDINS220 KIF11 KIF15 KIF1B KIF20A KIF20B KIF3A KIF4A KIF5B KIFC1 KIFC3 KIRREL1 KITLG KLF13 KLF9 KLHDC10 KLHL20 KLHL25 KLHL4 KLK10 KLRG1 KMT2B KNL1 KPNA3 KPNA4 KPTN KRT10 KRT17 KRT18 KRT31 KRT32 LAGE3 LAMA4 LAMB2 LAMB3 LAMB4 LAMP1 LANCL1 LAP3 LAPTM5 LARP1 LARP4 LARS1 LASP1 LBR LCAT LCK LCMT2 LCP2 LDAH LDHB LDLR LEPR LGALS1 LGI1 LGMN LGR4 LIG1 LILRA4 LILRB2 LIMK2 LIMS2 LIN7A LIPA LMNB2 LMO1 LMOD1 LPAR2 LPAR6 LPCAT4 LPGAT1 LPIN2 LRFN3 LRIG2 LRP10 LRP2BP LRP3 LRP5 LRP8 LRPPRC LRRC1 LRRC36 LRRK1 LSM2 LSM3 LSM4 LSM5 LSM6 LSP1 LTA4H LTBP3 LUC7L3 LUZP2 LY96 LYL1 LYPD3 LYPLA1 LYRM2 MAD2L1 MAG MAGEF1 MALL MAN2B2 MAN2C1 MAP1LC3B MAP2K2 MAP2K3 MAP2K7 MAP3K3 MAP3K7CL MAP4K4 MAPK10 MAPK13 MAPK8IP3 MAPKAP1 MARCKSL1 MARCO MAST1 MAST2 MAT2A MATCAP2 MAVS MB MBNL1 MBNL2 MBOAT2 MBOAT7 MBTD1 MCAT MCC MCM3 MCM5 MCM6 MCRS1 MCTP2 MED17 MED18 MED20 MED6 MED9 MEIS1 MELK MEST MET METTL17 METTL8 MFN2 MGA MGAT4B MICALL1 MICU1 MID2 MIF MINK1 MIPEP MIS18A MKI67 MKNK2 MKRN2 MLC1 MLH1 MLH3 MMACHC MMP12 MMP27 MMP9 MMRN1 MMRN2 MMS19 MOB1A MOBP MOCOS MOG MOSPD3 MPC1 MPHOSPH6 MPHOSPH9 MPP2 MPRIP MPZL1 MRC2 MRM2 MRNIP MRPL11 MRPL12 MRPL17 MRPL19 MRPL20 MRPL23 MRPL3 MRPL33 MRPL4 MRPL44 MRPL46 MRPL58 MRPL9 MRPS12 MRPS16 MRPS2 MRPS30 MRPS34 MRTO4 MS4A1 MSL2 MSR1 MSRB2 MT2A MTA1 MTCL1 MTERF3 MTF1 MTHFD2 MTHFD2L MTIF2 MTMR14 MTMR3 MTMR9 MTSS1 MTX2 MXD3 MXI1 MYBL2 MYCBP MYD88 MYDGF MYF5 MYLIP MYO1D MYO6 MYO9B MZT2A N4BP2L2 N4BP3 NAA16 NAA50 NACAD NACC2 NAGLU NAGPA NALF2 NANS NAP1L1 NAP1L2 NAPA NARS2 NAT10 NCAM2 NCAPD3 NCAPG2 NCAPH NCDN NCK2 NCLN NCOA3 NCOR2 NCR3 NDC1 NDFIP1 NDST3 NDUFA1 NDUFAF1 NDUFAF4 NDUFB1 NDUFB3 NDUFB6 NDUFC1 NEB NECTIN1 NECTIN2 NEIL1 NELFA NELFCD NENF NET1 NEU3 NEUROD2 NF1 NF2 NFAT5 NFIB NFKBIA NFKBIB NFU1 NFYC NIPSNAP1 NIPSNAP3B NKX2-2 NLE1 NLGN3 NLRP1 NME3 NME4 NME7 NMI NNT NOAZFP NOC3L NOD1 NOD2 NOL9 NOLC1 NONO NOP16 NOP56 NOTCH1 NOTCH4 NOX4 NPAT NPC1 NPC2 NPDC1 NPLOC4 NPM3 NPR1 NPRL2 NPY NQO1 NR0B2 NR2F6 NRAS NRDE2 NRIP1 NRXN3 NSA2 NSD3 NSDHL NSUN5 NT5DC2 NT5E NTF3 NTHL1 NTSR2 NUAK1 NUBP2 NUDT1 NUDT11 NUP107 NUP133 NUP188 NUP205 NUP54 NUP62 NUP85 NUP88 NUP93 NVL NXPH3 NXT1 OAS2 OCA2 OFD1 OGN OGT OLAH OLFML2B OLFML3 OMD OMG OPCML OPLAH OR12D2 ORAI2 ORC1 ORC2 ORC4 ORC6 ORMDL2 OSER1 OSGEPL1 OSGIN1 OSGIN2 OSTF1 OSTM1 OTUD4 OVOL1 OVOL2 OXA1L OXSM P2RX1 P3H4 P4HA1 PA2G4 PACS1 PAFAH1B3 PAICS PAK1IP1 PAK3 PAOX PARG PARL PARP1 PARP2 PARP4 PAWR PAX5 PAXIP1 PBXIP1 PCBD1 PCCA PCCB PCDH1 PCDHB11 PCDHB3 PCGF3 PCIF1 PCLAF PCLO PCM1 PCMT1 PCNA PCNT PCSK5 PCYT1A PCYT1B PDAP1 PDE4B PDE7B PDGFB PDK1 PDLIM3 PDSS1 PDXK PEG10 PEMT PFAS PFDN5 PFKFB3 PFKP PFN2 PGAM1 PGGT1B PGLS PGM1 PGM5 PGRMC1 PHACTR4 PHF24 PHGDH PHKA1 PHKG1 PHLDA2 PIAS4 PIGO PIGP PIGQ PIK3IP1 PILRA PIN4 PIP4K2B PIP5K1C PITPNA PITPNB PITPNC1 PITRM1 PITX1 PJA2 PKD1 PKIG PKM PKN1 PKN2 PKP3 PLA2G4A PLA2G4C PLA2G5 PLA2G7 PLAAT3 PLAG1 PLAGL2 PLAU PLCG1 PLCH1 PLCH2 PLD2 PLEC PLEKHA5 PLEKHA6 PLEKHB2 PLEKHG3 PLEKHH3 PLEKHO1 PLEKHO2 PLIN3 PLK1 PLK3 PLLP PLOD3 PLPP3 PLPPR1 PLS1 PLXNA1 PLXNA3 PMEL PMF1 PMM2 PMP22 PMPCA PMPCB PMVK PNMT PNN PNP PNPLA2 PNPLA6 PODXL POFUT2 POGLUT2 POGZ POLA1 POLA2 POLD1 POLD4 POLDIP2 POLDIP3 POLE POLE3 POLM POLQ POLR1C POLR1D POLR2G POLR2I POLR2K POLR2L POLR3D POLR3F POLR3K POMP POP4 POP7 POPDC2 POR PPCS PPFIA2 PPFIA3 PPIA PPIE PPIF PPIH PPM1A PPOX PPP1CA PPP1CB PPP1CC PPP1R10 PPP1R11 PPP1R12A PPP1R37 PPP1R3A PPP1R8 PPP2R1B PPP2R2A PPP2R3A PPP2R3C PPP2R5A PPP2R5E PPP4C PPP4R1 PPRC1 PRCC PRDM1 PRDM5 PRDX3 PRDX4 PREB PRIM1 PRKAA1 PRKCG PRKCI PRKCSH PRMT1 PRMT5 PROM1 PRPF19 PRPF4 PRPS1 PRPS2 PRR36 PRR7 PRRX1 PRSS23 PRUNE1 PSIP1 PSMA4 PSMB1 PSMB2 PSMB4 PSMB5 PSMB7 PSMB8 PSMC1 PSMC3IP PSMD13 PSMD2 PSMD3 PSMD9 PSME1 PSME3 PSME4 PSMG1 PTBP2 PTCH2 PTDSS1 PTDSS2 PTER PTK2B PTK7 PTMA PTP4A2 PTPN14 PTPRA PTPRC PTPRCAP PTPRF PTPRK PTTG1 PUF60 PUM1 PUS1 PUS7 PXMP2 PYCR1 PYGL PYGO1 QDPR QTGAL RAB11A RAB11FIP5 RAB15 RAB1B RAB27A RAB32 RAB33B RAB40B RAB5A RAB5C RABEPK RABIF RACGAP1 RAD23A RAD51AP1 RAD51C RAE1 RAI14 RALY RANBP6 RANBP9 RANGAP1 RAP2A RAP2B RAPGEF2 RAPGEF3 RAPSN RARRES2 RASA2 RASA4 RASAL1 RASAL2 RASL10A RASL11B RASSF2 RB1CC1 RBBP4 RBBP7 RBM12B RBM15B RBM23 RBM28 RBM34 RBM39 RBM41 RBM42 RBM5 RBMX RBPMS RC3H2 RCAN2 RCBTB2 RCN1 RCOR3 RDH5 RER1 RETREG1 REV1 RFC2 RFC3 RFNG RFX3 RFX5 RFXAP RGL1 RGL2 RGP1 RGS12 RGS14 RGS20 RHBDD3 RHBDF2 RHOA RHOBTB3 RIBC2 RIC3 RIF1 RIMS1 RIOK3 RIPK1 RIPK2 RIPOR2 RLF RMC1 RMI1 RNASEH2A RNASET2 RND3 RNF111 RNF125 RNF138 RNF19A RNF40 RNF5 RNF7 RNGTT RNPEPL1 RNPS1 ROGDI ROM1 ROR2 RORC RPA1 RPA3 RPA4 RPGRIP1L RPL10A RPL11 RPL12 RPL15 RPL18 RPL19 RPL22 RPL23A RPL26L1 RPL27 RPL27A RPL28 RPL30 RPL31 RPL32 RPL34 RPL35 RPL35A RPL36AL RPL37 RPL37A RPL38 RPL5 RPL6 RPLP0 RPLP2 RPN1 RPP40 RPRD2 RPS16 RPS17 RPS19 RPS2 RPS20 RPS23 RPS24 RPS25 RPS27 RPS27L RPS3A RPS4X RPS4Y1 RPS8 RRAGA RRAGC RRAS2 RRBP1 RRM1 RRM2 RRP15 RRP1B RRP7A RRP9 RSAD2 RSL1D1 RSL24D1 RTN1 RTN2 RTRAF RUVBL1 RUVBL2 RWDD3 RXYLT1 S100A13 S100A9 S100B SACK1E SACS SALL2 SAMD14 SAMHD1 SAP30 SAR1A SAV1 SAXO6 SCAMP2 SCAMP3 SCAND1 SCAP SCAPER SCARB1 SCGB1D2 SCML1 SCML2 SCN4A SCN8A SCNN1A SCNN1B SCNN1D SCRN1 SCRN3 SCUBE2 SDC1 SDC4 SDHB SDHC SDHD SEC11A SEC23A SEC24A SEC31B SEC61A1 SECISBP2L SEH1L SEL1L SEL1L3 SEMA3B SEMA6B SENP7 SERBP1 SERPINB13 SERPINB6 SERPINB8 SERTAD2 SETBP1 SETD6 SEZ6L SF3A3 SF3B2 SF3B3 SF3B4 SFPQ SFXN1 SGCD SGCG SGSH SH3GL2 SH3TC2 SHCBP1 SHLD2 SHMT1 SHOC2 SHROOM2 SIGIRR SIK3 SIM1 SIRT4 SIRT5 SKIC3 SKP2 SLAMF7 SLC12A6 SLC12A8 SLC12A9 SLC14A2 SLC16A10 SLC16A4 SLC17A6 SLC19A1 SLC19A2 SLC1A5 SLC1A6 SLC25A13 SLC25A15 SLC25A46 SLC25A5 SLC26A4 SLC27A6 SLC2A11 SLC2A3 SLC30A9 SLC35C1 SLC35D1 SLC35E2B SLC38A1 SLC38A7 SLC49A3 SLC4A7 SLC52A1 SLC6A11 SLC6A8 SLC7A1 SLC8A1 SLC9A7 SLCO2B1 SLCO3A1 SLCO4A1 SLFN12 SLIRP SLIT1 SLPI SMAD2 SMAGP SMARCC1 SMARCD2 SMARCE1 SMC1A SMC2 SMC4 SMOX SMS SMYD2 SMYD5 SNAP29 SNAPC1 SNAPC4 SNCAIP SNCB SND1 SNF8 SNRK SNRNP200 SNRNP25 SNRNP40 SNRPA SNRPA1 SNRPB SNRPD3 SNRPE SNRPF SNRPN SNX17 SNX27 SNX6 SNX7 SOCS7 SOD3 SORBS3 SORD SORT1 SOS1 SOSTDC1 SOX12 SOX3 SOX4 SP1 SP140 SP3 SPA17 SPACA9 SPAG7 SPAG9 SPATA7 SPCS1 SPDL1 SPG21 SPHK2 SPI1 SPIDR SPN SPOCK3 SPRY1 SPRY2 SPSB1 SPSB3 SPTB SQSTM1 SRBD1 SRC SRSF10 SRSF3 SRSF7 SS18 SS18L2 SSBP1 SSNA1 SSR2 ST14 ST3GAL1 ST8SIA1 ST8SIA3 ST8SIA5 STAG2 STARD5 STARD8 STAT6 STMN1 STOM STOML2 STON1 STUB1 STX11 STX4 STXBP1 STXBP3 STXBP5L SUB1 SULT1B1 SUMO1 SUOX SUPT16H SUPT3H SUPT7L SUPV3L1 SUSD5 SUV39H1 SVEP1 SYK SYNGR2 SYNRG SYPL1 SYT11 SYT13 TAB2 TACC3 TACO1 TADA3 TAF1 TAF4B TAGLN2 TALDO1 TANC2 TAP1 TARBP2 TARDBP TARS1 TASOR TATDN2 TAX1BP3 TBC1D16 TBC1D30 TBC1D4 TBL3 TBP TBR1 TCEAL4 TCERG1 TCFL5 TCIRG1 TCN1 TCTN3 TDG TDP1 TDRKH TEAD4 TECR TEF TEFM TENM3 TENT4A TENT5C TEP1 TESK1 TET3 TFCP2 TFDP1 TFEC TFF3 TFG TGFB3 TGIF2 TGOLN2 THADA THAP12 THEM6 THEMIS2 THNSL1 THOC1 THOC7 THRAP3 TIA1 TIMELESS TIMM10 TIMM13 TIMM9 TIMP4 TK2 TKFC TKT TLCD3A TLE1 TLE3 TLK1 TLN1 TLR2 TM9SF2 TM9SF3 TMBIM6 TMC6 TMCO1 TMED10 TMED3 TMEFF1 TMEM109 TMEM123 TMEM127 TMEM132A TMEM134 TMEM147 TMEM14B TMEM158 TMEM160 TMEM187 TMEM248 TMEM258 TMEM260 TMEM267 TMEM35A TMEM39B TMEM50A TMEM8B TMEM94 TMEM97 TMPO TMPRSS3 TMUB2 TMX1 TNFAIP2 TNFAIP6 TNFAIP8 TNFRSF10B TNFRSF1A TNIP1 TNIP2 TNKS2 TNMD TNNI3 TNNI3K TNPO1 TNS1 TOMM20 TOMM34 TOMM70 TOP1 TOP2A TOP3B TOP6BL TOR1A TOR1AIP1 TP53 TP53AIP1 TP53BP1 TP53BP2 TP63 TP73 TPBG TPGS2 TPI1 TPPP TPRKB TPST2 TPX2 TRA2B TRAF4 TRAK1 TRANK1 TRAP1 TRAPPC10 TRAPPC12 TRAPPC13 TRAPPC14 TRAPPC9 TREM2 TREX2 TRIAP1 TRIB3 TRIM13 TRIM15 TRIM2 TRIM22 TRIM46 TRIM66 TRIP10 TRIP11 TRIP13 TRIP6 TRMT112 TRMT1L TRMT2A TRMT61A TRNAU1AP TRO TRPC4 TRPV2 TSGA10 TSHZ2 TSKS TSLIG3A TSPAN14 TSPAN2 TSPAN3 TSPAN4 TSPO TSPYL4 TSR1 TSSC4 TTBK2 TTC13 TTC19 TTC22 TTC31 TTC39A TTLL3 TTYH1 TUBB TUBB4A TUBB6 TUBG1 TUBGCP4 TUG1 TULP3 TUSC2 TWF2 TWIST1 TXN TXNDC15 TXNDC9 TXNRD2 TYMP TYMS TYROBP U2AF1 U2AF2 UAP1 UBA2 UBA52 UBA6 UBAP2 UBE2C UBE2D2 UBE2D3 UBE2G1 UBE2M UBE2N UBE2Q1 UBE2S UBE2W UBE3C UBOX5 UBP1 UBXN1 UFM1 UGCG UGDH UMPS UNC119 UNC119B UNC13A UNC5B UNG UPP1 UQCC1 UQCR10 USP1 USP25 USP27X USP34 USP39 USP48 USP49 USP5 USP6NL USP7 UTP25 UTP3 UTRN UXS1 UXT VAMP1 VAPA VAPB VARS1 VASH1 VAT1 VAV1 VCP VCPIP1 VEGFA VGLL4 VHL VIPAS39 VPS13B VPS13C VPS26A VPS45 VPS72 VRK1 VTI1B VWA8 WAPL WARS1 WASHC3 WASHC5 WBP2 WDR1 WDR12 WDR43 WDR74 WDR77 WDR82 WDTC1 WHRN WNK1 WNT5B WSB1 WWC2 WWOX WWTR1 XPO7 XRCC5 YIF1A YKT6 YLPM1 YPEL1 YPEL5 YTHDF2 YWHAB YY1AP1 ZBTB1 ZBTB3 ZBTB33 ZC3H3 ZDHHC11 ZDHHC14 ZDHHC17 ZDHHC6 ZDHHC7 ZFAND1 ZFAND3 ZFP36L2 ZKSCAN3 ZKSCAN4 ZKSCAN8 ZMAT3 ZMPSTE24 ZNF10 ZNF106 ZNF117 ZNF124 ZNF132 ZNF146 ZNF154 ZNF16 ZNF174 ZNF197 ZNF200 ZNF212 ZNF224 ZNF254 ZNF274 ZNF277 ZNF343 ZNF354A ZNF415 ZNF426 ZNF468 ZNF484 ZNF506 ZNF544 ZNF550 ZNF574 ZNF586 ZNF606 ZNF671 ZNF675 ZNF706 ZNF74 ZNF75D ZNF76 ZNF768 ZNF83 ZNHIT1 ZNHIT3 ZSCAN16 ZSCAN32 ZSWIM8 ZWILCH
